Paper: PMC8874122
Gene lists read by software from the paper's tables and supplementary files (Rummagene). Names were converted to human gene symbols, whatever the organism studied; row order is not kept.

Column: fphar-13-795934.nxml--Name
Caption: to qRT-PCR using the SYBR Green kit (Yeasen, China) targeting genes, as outlined in **Table 1**  Primer sequences for genes used for qRT-PCRHumanMUC5ACRFOXJ1KRT5AQP3SLC12A2SCNN1GAPDHMouse
Genes (7): AQP3, FOXJ1, GAPDH, KRT5, MUC5AC, SCNN1A, SLC12A2
